Paper: PMC6884554 (part 1 of 4)
Source: Rummagene, which extracts columns of genes from supplementary tables. Genes are given as human symbols even where the study used another organism, and not in the table's order.

Column: 41598_2019_54514_MOESM2_ESM.xlsx-cluster1-Gene_symbol
Caption: Dataset 2
Genes (2463): A1BG, AAGAB, AANAT, AAR2, AARSD1, AATF, ABCA7, ABCC1, ABCC3, ABCC6, ABHD16B, ABHD17A, ABHD2, ABI3, ACACA, ACBD4, ACER1, ACLY, ACOT7, ACOT8, ACOX1, ACP5, ACP7, ACSBG2, ACSF2, ACSS2, ACTG1, ACTL10, ACTMAP, ACTN4, ACTR5, ACVR1B, ACVRL1, ADAM11, ADAMTSL4, ADAMTSL5, ADAP2, ADAT1, ADAT3, ADCY9, ADGRE1, ADGRE2, ADGRE3, ADGRE5, ADGRG1, ADGRG5, ADGRL1, ADIG, ADM2, ADORA2A, ADPGK, ADPRS, AEBP1, AFG3L2, AFMID, AGO1, AGO3, AGO4, AGPAT3, AHCY, AIFM3, AIRE, AKAP1, AKAP3, AKAP8, AKAP8L, AKT2, ALAD, ALG12, ALKBH6, ALKBH7, ALYREF, AMH, ANAPC11, ANAPC15, ANGPT4, ANGPTL4, ANGPTL6, ANGPTL8, ANKDD1A, ANKHD1, ANKHD1-EIF4EBP3, ANKRD11, ANKRD24, ANKRD40, ANKRD40CL, ANKRD54, ANKS3, ANP32E, ANTKMT, ANXA9, AOC2, AOC3, AP1M2, AP2S1, AP3D1, APBA3, APBB3, APC2, APH1A, APH1B, APLP1, APOBR, APOC1, APOC2, APOC4, APOE, APPBP2, AQP8, ARAP1, ARAP3, ARFGAP1, ARFRP1, ARHGAP17, ARHGAP27, ARHGAP33, ARHGAP35, ARHGAP40, ARHGAP45, ARHGDIA, ARHGDIG, ARHGEF1, ARHGEF17, ARHGEF18, ARHGEF19, ARID3A, ARID3B, ARIH2, ARL2BP, ARL4D, ARL5C, ARMC7, ARMH1, ARNT, ARRDC5, ARSA, ARTN, ARVCF, ASAP3, ASB16, ASF1B, ASIP, ASPSCR1, ATAD5, ATCAY, ATG101, ATG16L2, ATG4D, ATP1A3, ATP4A, ATP5F1D, ATP5MC1, ATP5PD, ATP6V0A1, ATP6V0B, ATP8B3, ATRIP, ATXN7L3, AURKC, AVP, AXIN1, AXL, AZU1, B3GNT8, B4GALNT2, B4GALNT3, B4GALT2, B9D2, BAHCC1, BAIAP2, BAIAP2L2, BANP, BBC3, BBS4, BCAM, BCAS3, BCKDHA, BCL2, BCL3, BCR, BEAN1, BECN1, BEST2, BEST4, BHLHE23, BICDL2, BICRA, BIRC5, BIRC7, BLCAP, BLMH, BLOC1S3, BLVRB, BMERB1, BNIPL, BOLA1, BPI, BPIFA1, BPIFA2, BPIFA3, BPIFB1, BRCA1, BRD1, BRD4, BRD8, BRME1, BRWD1, BSG, BSPRY, BTBD17, BTBD19, BTBD2, C11orf24, C16orf89, C16orf90, C16orf96, C17orf67, C17orf75, C17orf78, C19orf25, C19orf33, C19orf38, C19orf47, C19orf53, C19orf67, C19orf84, C1QL1, C1QTNF1, C1QTNF6, C1QTNF8, C1orf210, C1orf216, C1orf50, C1orf54, C1orf56, C20orf141, C20orf144, C20orf173, C20orf202, C20orf204, C20orf96, C22orf15, C22orf23, C2CD3, C2CD4D, C3, C5AR1, C5AR2, C9orf43, CA12, CA14, CA5A, CA6, CACNA1A, CACNA1G, CACNB1, CACTIN, CADM4, CALCOCO2, CALM3, CALR, CAMSAP3, CAMTA1, CANT1, CAPN12, CAPN15, CAPS, CARD10, CARD14, CARM1, CASC3, CASKIN2, CASP14, CASZ1, CATSPERD, CATSPERG, CAVIN1, CBARP, CBFA2T2, CBLC, CBX1, CBX2, CBX4, CBX8, CC2D1A, CCDC102A, CCDC117, CCDC137, CCDC157, CCDC159, CCDC200, CCDC24, CCDC30, CCDC33, CCDC40, CCDC43, CCDC47, CCDC51, CCDC61, CCDC77, CCDC78, CCDC8, CCDC9, CCDC97, CCER2, CCL17, CCL22, CCL25, CCNP, CCR10, CCR7, CCT6B, CD14, CD209, CD22, CD244, CD300A, CD300C, CD300E, CD300LB, CD300LD, CD300LF, CD300LG, CD320, CD33, CD40, CD7, CD70, CD79A, CD79B, CDC20, CDC23, CDC25C, CDC27, CDC34, CDC37, CDC42EP1, CDC42EP4, CDC42SE1, CDC6, CDH22, CDIP1, CDK10, CDK12, CDK3, CDK5R1, CDK5RAP1, CDK5RAP3, CDKN2D, CDR2, CDR2L, CEACAM1, CEACAM16, CEACAM21, CEACAM3, CEACAM4, CEACAM5, CEACAM6, CEACAM7, CEACAM8, CEBPA, CELF3, CELF5, CELF6, CENPS-CORT, CEP20, CEP250, CEP295NL, CERS2, CERS4, CETP, CFAP144, CFAP410, CFAP57, CFAP73, CFAP74, CFAP97D1, CFD, CGN, CHAD, CHAF1A, CHCHD10, CHD5, CHEK2, CHKA, CHKB, CHMP1A, CHMP2A, CHMP4B, CHMP6, CHP2, CHRNA4, CHTF18, CIAO2A, CIAO3, CIAPIN1, CIART, CIC, CILP, CIMAP1B, CIRBP, CIROZ, CISD3, CITED4, CKLF, CKLF-CMTM1, CKM, CLASRP, CLDN19, CLDN6, CLDN9, CLDND2, CLEC17A, CLEC4G, CLEC4M, CLIP3, CLK3, CLN3, CLPB, CLPP, CLPTM1, CLPX, CLSPN, CLSTN1, CLTC, CMIP, CNBD2, CNFN, CNN1, CNN2, CNP, CNTD1, CNTNAP1, COA3, COA4, COASY, COG1, COG7, COIL, COL1A1, COL20A1, COL5A3, COL7A1, COL9A3, COPRS, COPZ2, COQ8B, COQ9, CORO7, CORO7-PAM16, CORT, COX5A, COX6B1, CPD, CPLANE2, CPLX3, CPNE1, CPNE2, CPNE7, CPSF4L, CPT1B, CPXM1, CRB3, CREB3L3, CREBBP, CRHR1, CRKL, CRLF3, CRX, CRYBB1, CRYZL1, CSF3, CSF3R, CSK, CSNK1D, CSNK1E, CSNK1G1, CSNK1G2, CSNK2A1, CSTB, CTDSPL2, CTIF, CTNNA1, CTNNB1, CTNNBIP1, CTNNBL1, CTSA, CTSS, CTXN1, CUEDC1, CWC25, CX3CL1, CXCL17, CXXC5, CYBC1, CYGB, CYP11A1, CYP1A1, CYP1A2, CYP2S1, CYP4F2, CYSTM1, CYTH1, CYTH4, DACT3, DAND5, DAPK2, DAPK3, DAZAP1, DBF4B, DBNDD1, DBNL, DCAF15, DCAF7, DCAKD, DCTN5, DCXR, DDRGK1, DDX39A, DDX42, DDX52, DDX54, DECR2, DEDD2, DEF8, DEFB129, DEFB132, DENND1C, DENND4A, DERL3, DFFA, DGCR8, DGKE, DHPS, DHRS11, DHRS7B, DHX34, DHX35, DHX58, DHX8, DIAPH1, DIDO1, DIRAS1, DIS3L, DLGAP1, DLGAP4, DLL3, DLX3, DLX4, DMAC2, DMAP1, DMKN, DMPK, DMRTC2, DMWD, DNAAF19, DNAAF8, DNAAF9, DNAH17, DNAI2, DNAJA3, DNAJB1, DNAJB13, DNAJC11, DNAJC18, DNAJC28, DNAJC5, DNAJC7, DNALI1, DNASE1, DNASE2, DND1, DNM2, DNMT1, DNMT3L, DNTTIP1, DOC2B, DOCK6, DOHH, DOK4, DONSON, DOT1L, DPEP1, DPF1, DPH2, DPP8, DPP9, DRC10, DRC4, DRG1, DSN1, DTD1, DTX1, DUS1L, DUS3L, DUSP14, DUSP18, DUSP3, DYNLRB1, DYNLT2B, DYNLT4, DYRK1A, DYRK1B, DYRK4, E2F1, E2F2, EARS2, EBF4, EBI3, EBNA1BP2, ECE1, ECH1, ECM1, ECSCR, ECSIT, EDC3, EDEM2, EEF1A2, EEF2, EEF2K, EFCAB5, EFNA2, EFTUD2, EGR1, EHD2, EIF1, EIF2B3, EIF2S2, EIF3G, EIF3J, EIF3K, EIF3L, EIF4A3, EIF4EBP3, EIF4ENIF1, EIF6, ELANE, ELAVL1, ELAVL3, ELFN2, ELMO2, ELOA, ELOB, ELOF1, ELOVL1, EME1, EML2, ENDOV, ENGASE, ENO1, ENPP7, ENSA, EPB41L1, EPHX3, EPN3, EPOP, EPOR, ERBB2, ERCC1, ERCC2, ERF, ERGIC3, ERI3, ERICH4, ERLN, ERMAP, ERN1, ERN2, ERRFI1, ESPN, ETF1, ETFB, ETHE1, ETV2, ETV4, EVA1B, EVI2A, EVI2B, EVI5L, EVPL, EXOC3L2, EXOC7, EXOSC10, EXOSC5, EYA2, EZH1, FAAP100, FAAP20, FADS6, FAM110A, FAM117A, FAM13B, FAM168A, FAM171A2, FAM174C, FAM187B, FAM219B, FAM234A, FAM53C, FANCA, FANCI, FARSA, FASN, FASTKD5, FBF1, FBL, FBN3, FBXL16, FBXL20, FBXL22, FBXO17, FBXO27, FBXO42, FBXO46, FBXO47, FBXW9, FCER2, FCGBP, FCHSD1, FCHSD2, FDX2, FDXR, FEM1A, FFAR1, FFAR2, FFAR3, FGF22, FKBP10, FKBP1A, FKRP, FLYWCH1, FLYWCH2, FMNL1, FN3K, FN3KRP, FNDC11, FNDC8, FOLR1, FOLR2, FOLR3, FOSB, FOXA3, FOXJ1, FOXK2, FOXRED2, FSCN2, FSD1, FSTL3, FTSJ3, FUCA1, FUT3, FUT5, FUT6, FXYD1, FXYD3, FXYD5, FXYD7, FZD2, FZR1, G6PC1, G6PC3, GAA, GABARAPL2, GABPB2, GABRD, GADD45B, GADD45GIP1, GALE, GALK1, GALR2, GALR3, GAMT, GAPDHS, GARRE1, GART, GAST, GATD3, GCAT, GCDH, GCK, GDF5, GEMIN7, GET3, GFAP, GFRA3, GGA1, GGA2, GGA3, GGN, GGNBP2, GGT7, GHDC, GHRH, GID8, GIP, GIPC1, GIPC3, GIPR, GJC1, GJD3, GLIS2, GLYR1, GMEB2, GMFG, GNA11, GNA13, GNA15, GNB1, GNG13, GNG7, GNG8, GNGT2, GNL2, GNRH2, GOLM2, GOLPH3L, GOSR1, GOSR2, GPATCH1, GPATCH8, GPI, GPR108, GPR142, GPR153, GPR157, GPR4, GPRC5C, GPS1, GPX4, GRAMD1A, GRB2, GRB7, GREP1, GRHL3, GRIK5, GRIN2C, GRIN3B, GRN, GSDMA, GSDMB, GSK3A, GSS, GTF2F1, GTF3C1, GZMM, H1-0, H1-5, H2AC13, H2AC14, H2AC15, H2AC16, H2AC17, H2AC18, H2AC19, H2AC20, H2AC21, H2BC13, H2BC14, H2BC15, H2BC17, H2BC21, H3-3B, H3C10, H3C11, H3C12, H3C14, H3C15, H4C11, H4C12, H4C13, H4C14, H4C15, H6PD, HACD3, HAGHL, HAMP, HAP1, HARS1, HARS2, HAUS5, HBA1, HBA2, HBEGF, HBM, HBQ1, HBZ, HCFC1R1, HCN2, HCRT, HCST, HDAC3, HDAC5, HDGFL2, HDHD3, HECTD3, HELZ2, HERC1, HERPUD1, HES2, HES3, HES5, HEXA, HEXD, HEXIM1, HEXIM2, HGS, HID1, HIF3A, HIGD1B, HIPK4, HMG20B, HMGCL, HMOX1, HMOX2, HNF1B, HNRNPA0, HNRNPL, HNRNPM, HNRNPUL1, HOOK2, HORMAD1, HOXB1, HOXB13, HOXB2, HOXB3, HOXB4, HOXB5, HOXB6, HOXB7, HOXB8, HOXB9, HPN, HROB, HSCB, HSD11B1L, HSD17B1, HSF2BP, HSF5, HSPA9, HSPB6, HSPB9, HTR6, HYI, ICAM1, ICAM2, ICAM3, ICAM4, ICAM5, ICMT, ICOSLG, ID3, IDH3B, IER2, IFI35, IFNAR1, IFNAR2, IFNGR2, IFNL1, IFNL2, IFNL3, IFNL4, IFT38, IGDCC3, IGDCC4, IGF2BP1, IGFBP4, IGFL1, IGFL2, IGFL3, IGFL4, IGFLR1, IGIP, IGLON5, IK, IKZF3, IL10RB, IL16, IL18BP, IL21R, IL27, IL27RA, IL2RB, IL32, IL40, IL4R, ILF3, INAFM1, INPPL1, INSR, INTS14, IPO13, IQSEC3, IRF2, IRF2BP1, IRGC, IRGQ, ISLR, ISLR2, ITCH, ITGA2B, ITGA3, ITGB3, ITGB4, ITPA, ITPKC, ITSN1, IZUMO4, JMJD6, JMJD8, JPH3, JPT1, JSRP1, JUNB, JUP, KANK2, KANK3, KANSL1, KARS1, KAT2A, KAT7, KATNIP, KBTBD13, KCNAB2, KCNH4, KCNH6, KCNJ12, KCNJ18, KCNK6, KCNN4, KCNQ2, KCNQ4, KCTD2, KCTD5, KDM1A, KDM3B, KDM4A, KDM4B, KDM5A, KDM8, KDSR, KEAP1, KHSRP, KIAA1755, KIF18B, KIF19, KIF1B, KIF20A, KIF2C, KIRREL2, KISS1R, KLC3, KLF1, KLF16, KLF17, KLHDC4, KLHDC7B, KLHL10, KLHL11, KLHL21, KLHL22, KLHL3, KMT2B, KMT5B, KPNB1, KPTN, KREMEN1, KREMEN2, KRI1, KRT13, KRT14, KRT15, KRT16, KRT17, KRT19, KRT31, KRT32, KRT33A, KRT33B, KRT34, KRT35, KRT36, KRT37, KRT38, KRT9, KRTAP16-1, KRTAP17-1, KRTAP29-1, KRTAP9-4, KRTAP9-6, KRTAP9-7, KRTAP9-9, KRTDAP, KSR1, LAMA3, LAMTOR1, LAPTM5, LASP1, LASP1NB, LBP, LCMT1, LCTL, LDLR, LGALS1, LGALS2, LGALS3BP, LGALS4, LGALS7, LGALS7B, LGALS9, LGI4, LHX1, LIAT1, LIG3, LIM2, LIMD2, LIME1, LIN37, LINC02210-CRHR1, LINGO3, LINGO4, LIPE, LKAAEAR1, LLGL2, LMAN1L, LMF1, LMF2, LMNB2, LMTK1, LONP1, LPO, LRFN1, LRFN3, LRG1, LRP3, LRP5, LRRC3, LRRC3C, LRRC45, LRRC46, LRRC59, LRRC8E, LRRTM2, LRTOMT, LSM10, LSM12, LSM14A, LSM7, LSR, LTBP4, LUC7L, LUC7L3, LUZP1, LY9, LYL1, LYPD4, LYPLA2, LYSMD1, LZIC, LZTFL1, LZTS3, MADCAM1, MAFF, MAFG, MAG, MAN2B1, MANBAL, MAP1LC3A, MAP2K1, MAP2K2, MAP2K3, MAP2K7, MAP3K10, MAP3K14, MAP3K3, MAP4K1, MAP7D1, MAPK1, MAPK8IP2, MAPT, MARCHF2, MARF1, MARK4, MASP2, MAST1, MATK, MATN1, MATR3, MBD3, MC1R, MCEMP1, MCL1, MCM5, MCOLN1, MCRIP2, MEAF6, MED1, MED15, MED16, MED24, MED29, MED8, MEFV, MEGF11, MEGF8, MEIOC, MEIOSIN, MEIS3, MEOX1, METRN, METRNL, METTL23, METTL26, MEX3D, MFNG, MFSD11, MFSD12, MGAT5B, MGRN1, MIA, MICALL1, MICOS13, MIDN, MIEN1, MIF4GD, MINDY1, MIOX, MISP, MKNK2, MLLT1, MLLT11, MLLT6, MLX, MMEL1, MMP11, MMP24, MMP24OS, MMP25, MMP9, MNMIP1, MOB3A, MON1A, MPG, MPI, MPL, MPND, MPO, MPP2, MPP3, MPV17L, MRGBP, MRI1, MRM1, MROH8, MRPL10, MRPL12, MRPL27, MRPL28, MRPL38, MRPL4, MRPL48, MRPL54, MRPL58, MRPL9, MRPS12, MRPS15, MRPS21, MRPS23, MRPS26, MRPS7, MSL1, MSLN, MTCL2, MTFMT, MTFP1, MTMR11, MTNAP1, MTOR, MTSS2, MXRA7, MYADML2, MYCBPAP, MYDGF, MYH11, MYH7B, MYH9, MYL4, MYL7, MYL9, MYO15B, MYO19, MYO1D, MYO1F, MYOT, MYPOP, MYT1, MZB1, MZF1, NAA60, NACC1, NADK, NAGLU, NAGPA, NAGS, NANOS2, NANOS3, NAPA, NARF, NAT9, NATD1, NBPF1, NBR1, NCAPH2, NCCRP1, NCF4, NCLN, NCMAP, NCOA3, NCOA5, NCOA6, NDC80, NDE1, NDRG3, NDUFA11, NDUFA2, NDUFA7, NDUFA9, NDUFAB1, NDUFAF8, NDUFB7, NDUFS7, NDUFS8, NECAB3, NECAP2, NECTIN2, NEURL2, NEUROD2, NF1, NFE2L1, NFIC, NFIX, NFKBIB, NFKBID, NFS1, NFYC, NGFR, NHERF1, NHLRC4, NINJ2, NIPAL3, NKAIN4, NKG7, NKIRAS2, NKPD1, NLE1, NLRC3, NLRC5, NME4, NME5, NMNAT1, NMRAL1, NMRK2, NMT1, NNAT, NOL11, NOL12, NOL9, NOP53, NOP56, NOTCH3, NOTUM, NOVA2, NPAS1, NPB, NPBWR2, NPEPPS, NPHP4, NPHS1, NPLOC4, NPRL3, NPTX1, NR1D1, NR4A1, NRG2, NRSN2, NRTN, NSF, NSFL1C, NSMCE1, NSRP1, NT5C, NT5C3B, NTN1, NTSR1, NUDT16L1, NUMA1, NUMBL, NUP85, NUPR1, NXPH3, OAS2, OAS3, OAZ1, OAZ2, OAZ3, OCSTAMP, ODAD3, ODAD4, OGFOD3, OGFR, OMG, ONECUT3, OPA3, OPRL1, OR10H1, OR10H5, OR1F1, OR1I1, OR2B2, OR2C1, ORMDL3, OSBP2, OSBPL7, OSCP1, OTOP2, OTOP3, OTUD7B, OXLD1, OXT, P2RX6, P2RY11, P2RY2, P2RY6, P3H1, P3H4, P4HB, PAAF1, PAF1, PAFAH1B3, PAIP2, PAK4, PALB2, PALM, PALM3, PAM16, PANK4, PAQR4, PARK7, PARP16, PARP6, PARVB, PATL2, PATZ1, PCDHA1, PCDHA10, PCDHA11, PCDHA12, PCDHA13, PCDHA2, PCDHA3, PCDHA4, PCDHA5, PCDHA6, PCDHA7, PCDHA8, PCDHA9, PCDHAC1, PCDHAC2, PCDHB1, PCDHB10, PCDHB11, PCDHB12, PCDHB13, PCDHB14, PCDHB15, PCDHB16, PCDHB2, PCDHB3, PCDHB4, PCDHB5, PCDHB6, PCDHB7, PCDHB8, PCDHB9, PCDHGA1, PCDHGA10, PCDHGA11, PCDHGA12, PCDHGA2, PCDHGA3, PCDHGA4, PCDHGA5, PCDHGA6, PCDHGA7, PCDHGA8, PCDHGA9, PCDHGB1, PCDHGB2, PCDHGB3, PCDHGB4, PCDHGB5, PCDHGB6, PCDHGB7, PCDHGC3, PCDHGC4, PCDHGC5, PCED1A, PCGF2, PCIF1, PCLAF, PCMTD2, PCP2, PCSK4, PCYT1A, PCYT2, PDCD2L, PDCD7, PDE2A, PDE4A, PDE6G, PDIA2, PDK2, PDXK, PDXP, PDYN, PEAK3, PECAM1, PER3, PES1, PET100, PEX10, PEX11G, PEX14, PFDN1, PFKL, PGAM2, PGAP3, PGAP6, PGD, PGLYRP1, PGLYRP2, PGS1, PHB1, PHF13, PHF20, PHLDB3, PHOSPHO1, PHOX2A, PHYH, PI4KA, PI4KB, PIAS4, PICK1, PIF1, PIGQ, PIGU, PIGW, PIK3CD, PINLYP, PIP4K2B, PIP5K1A, PIP5K1C, PITHD1, PITPNC1, PKD2L2, PKM, PKMYT1, PKN1, PLA2G6, PLAUR, PLBD2, PLCD3, PLCG2, PLCH2, PLD3, PLEKHB1, PLEKHG2, PLEKHG5, PLEKHH3, PLEKHJ1, PLEKHO1, PLEKHO2, PLIN3, PLIN4, PLIN5, PLK1, PLK3, PLK5, PLLP, PLPPR2, PLPPR3, PLTP, PLXDC1, PNMA8A, PNMA8B, PNMT, PNPLA6, PNPO, PODNL1, POGZ, POLD2, POLE3, POLG, POLM, POLR1G, POLR2C, POLR2E, POLR2F, POLR3E, POLR3K, POLRMT, POU2F2, PPAN, PPAN-P2RY11, PPCDC, PPDPF, PPIB, PPIH, PPIL2, PPL, PPM1D, PPM1N, PPME1, PPP1R13L, PPP1R14A, PPP1R16B, PPP1R1B, PPP1R37, PPP1R9B, PPP5C, PPP6R3, PPY, PRAC1, PRAC2, PRAM1, PRCD, PRDM7, PRDX2, PRELID3A, PRKACA, PRKCB, PRKCSH, PRKCZ, PRKD2, PRMT2IP, PROB1, PROCR, PRODH2, PROSER3, PRPF3, PRPF6, PRPSAP1, PRR15L, PRR19, PRR22, PRR29, PRR35, PRR36, PRSS21, PRSS22, PRSS27, PRSS33, PRSS41, PRSS57, PRTN3, PRUNE1, PRX, PRXL2B, PSD2, PSENEN, PSMB2, PSMB3, PSMB4, PSMC3IP, PSMC4, PSMD11, PSMD12, PSMD3, PSMD4, PSMD8, PSME3, PSME3IP1, PSMF1, PSPN, PTBP1, PTCH2, PTGER1, PTGES3L, PTGES3L-AARSD1, PTGIR, PTK6, PTPN2, PTPRA, PTPRF, PTPRS, PTRH2, PURA, PVALB, PWP2, PXMP4, PYCR1, PYY, QPCTL, QRICH2, QTGAL, QTRT1, R3HDM4, RAB11A, RAB11B, RAB11FIP3, RAB11FIP4, RAB36, RAB37, RAB3D, RAB40B, RAB40C, RAB4B, RAB5C, RAB5IF, RAB6A, RABAC1, RAC2, RAC3, RAD21L1, RAD23A, RAD51C, RAD51D, RAD52, RALGAPB, RALY, RAMP2, RANBP3, RAPGEFL1, RARA, RASAL1, RASAL3, RASGRP4, RASL12, RAVER1, RAX2, RBCK1, RBFOX3, RBL1, RBM12, RBM39, RBM42, RBP7, RBPMS2, RCAN3, RDH8, RECQL5, REEP2, REEP6, RELB, RELL2, RELT, RER1, RERE, RETN, RETREG3, REXO1, RFFL, RFLNB, RFNG, RFX1, RFX2, RFX5, RGL3, RGL4, RGS11, RGS19, RGS9, RHBDF1, RHBDF2, RHBDL1, RHBDL3, RHOT1, RHOT2, RHPN2, RIIAD1, RIMS3, RINL, RITA1, RLBP1, RLN3, RNASEH2A, RND2, RNF121, RNF126, RNF135, RNF157, RNF168, RNF207, RNF213, RNF215, RNF220, RNF225, RNF43, ROGDI, ROMO1, RORC, RPH3AL, RPL11, RPL13, RPL19, RPL22, RPL23, RPL27, RPL36, RPL38, RPL4, RPN2, RPP25, RPRD1B, RPRD2, RPRML, RPS15, RPS16, RPS19, RPS28, RPS5, RPS6KB1, RPS8, RPTOR, RPUSD1, RRP1, RRP1B, RSAD1, RSPH6A, RSPO1, RSPO4, RSPRY1, RTBDN, RTEL1, RTN2, RUNDC1, RUNDC3A, RYR1, S1PR2, S1PR4, S1PR5, SACK1C, SACK1D, SAE1, SAFB, SAFB2, SAMD1, SAMD10, SAMD14, SAMD4B, SAMHD1, SAP30BP, SARS2, SAXO5, SBF1, SBNO2, SBSN, SCAMP2, SCAMP4, SCAMP5, SCAND1, SCN1B, SCN4A, SCNM1, SCNN1B, SCNN1G, SCO2, SCPEP1, SCRN2, SCRT2, SDCBP2, SDHAF1, SEC14L1, SEC14L2, SEC14L3, SEC14L4, SEC14L5, SEC23B, SECTM1, SELENBP1, SELENOW, SEMA4D, SEMA6B, SEMA6C, SEMA7A, SEPHS1, SEPTIN12, SEPTIN9, SERTAD1, SERTAD3, SETDB1, SF3A1, SF3A2, SF3B4, SFI1, SGCA, SGF29, SGSH, SGTA, SH2D3A, SH3BP1, SH3GL1, SHD, SHFL, SHKBP1, SIGLEC12, SIGLEC6, SIGLECL1, SIK1, SIL1, SIPA1L3, SIRPA, SIRPB1, SIRPB2, SIRPG, SIRT2, SIRT6, SIRT7, SIX5, SKAP1, SKI, SLA2, SLAMF7, SLC12A3, SLC12A5, SLC13A3, SLC16A3, SLC16A5, SLC16A8, SLC17A9, SLC1A5, SLC1A6, SLC23A1, SLC24A1, SLC25A10, SLC25A19, SLC25A2, SLC25A23, SLC25A33, SLC25A39, SLC25A41, SLC26A11, SLC27A5, SLC2A1, SLC2A11, SLC2A4RG, SLC2A5, SLC2A7, SLC32A1, SLC35A4, SLC35B1, SLC35E4, SLC35G3, SLC35H1, SLC38A10, SLC38A12, SLC39A11, SLC39A3, SLC44A2, SLC45A1, SLC4A1, SLC4A11, SLC4A9, SLC51A, SLC51B, SLC52A3, SLC5A11, SLC6A12, SLC6A13, SLC6A4, SLC6A9, SLC7A10, SLC7A4, SLC7A5, SLC8A2, SLC8B1, SLCO4A1, SLFN5, SLX4, SMAD3, SMAD6, SMAD7, SMARCA4, SMARCB1, SMARCE1, SMCHD1, SMG9, SMIM22, SMIM24, SMIM26, SMIM5, SNAP29, SNAPC2, SNAPC5, SNF8, SNIP1, SNPH, SNRNP25, SNRPA, SNRPB, SNRPD2, SNTA1, SNX1, SNX11, SNX21, SNX22, SNX27, SOCS3, SON, SOST, SOX10, SOX12, SOX18, SOX8, SP2, SP6, SPAG4, SPAG9, SPATA20, SPATA21, SPATA24, SPATA25, SPATA2L, SPATA32, SPATA33, SPC24, SPECC1, SPECC1L, SPG11, SPG21, SPG7, SPHK1, SPINT2, SPIRE1, SPIRE2, SPMAP1, SPOP, SPPL2B, SPPL2C, SPRED3, SPSB1, SPTBN4, SRA1, SRC, SRCIN1, SRL, SRM, SRMS, SRP68, SRRM2, SRRM5, SRSF1, SRSF2, SRXN1, SSTR2, SSTR3, SSTR5, ST3GAL3, ST6GALNAC1, ST6GALNAC2, STAC2, STAP2, STARD10, STARD3, STAT3, STAT5A, STAT5B, STH, STING1, STK11, STK35, STK40, STMN3, STPG1, STRA6, STRADA, STRN4, STUB1, STX10, STX18, STX8, STXBP2, SULT2A1, SUMO2, SUPT4H1, SUPT5H, SUZ12, SV2A, SVBP, SWSAP1, SYCE2, SYCE3, SYCN, SYMPK, SYNE3, SYNE4, SYNGR2, SYNRG, SZRD1, SZT2, TAC4, TACO1, TADA2A, TAF7, TAMALIN, TANGO2, TARDBP, TARS2, TAS1R1, TBC1D10A, TBC1D16, TBC1D20, TBC1D3B, TBC1D3F, TBCD, TBKBP1, TBX21, TBXA2R, TCAP, TCEA2, TCEA3, TCF15, TCF25, TCF3, TCFL5, TCIRG1, TCN2, TDRKH, TECR, TEFM, TEKT2, TEKTIP1, TEKTL1, TEN1, TEPSIN, TERF2IP, TEX19, TEX2, TFAP4, TFIP11, TFRC, TGFB1, TGFBR3L, TGIF2, TGIF2-RAB5IF, TGM2, TGM3, TGM6, THAP3, THAP7, THAP8, THEM4, THEM5, THOC6, THOP1, THRA, THRAP3, TICAM1, TIE1, TIGD7, TIMM13, TIMM29, TIMM44, TIMM50, TIMP2, TINCR, TIPE1, TIPE2, TIPIN, TJP3, TK1, TK2, TLDC2, TLE2, TLE5, TLE6, TM4SF19, TMC2, TMC6, TMC8, TMCO4, TMCO6, TMED1, TMEM101, TMEM106A, TMEM11, TMEM125, TMEM132E, TMEM145, TMEM147, TMEM160, TMEM184B, TMEM201, TMEM202, TMEM205, TMEM235, TMEM239, TMEM259, TMEM50B, TMEM52, TMEM53, TMEM74B, TMEM91, TMEM92, TMEM94, TMIGD1, TMIGD2, TMOD4, TMPRSS6, TMPRSS9, TMUB2, TNFAIP8L2-SCNM1, TNFRSF12A, TNFRSF14, TNFRSF25, TNFRSF6B, TNFRSF9, TNFSF14, TNFSF9, TNNC2, TNPO2, TNRC6C, TNS4, TOB1, TOM1, TOMM40, TOP1, TOP2A, TP53INP2, TPCN1, TPD52L2, TPGS1, TPRX1, TPST2, TPTEP2-CSNK1E, TRAP1, TRAPPC10, TRAPPC3, TRAPPC5, TRAPPC6A, TRIB3, TRIM25, TRIM28, TRIM47, TRIM65, TRIO, TRIOBP, TRIP10, TRIP4, TRIR, TRMT1, TRMT2A, TRPC4AP, TRPM2, TSEN54, TSLIG3C, TSPAN10, TSPAN16, TSPOAP1, TTC34, TTC39C, TTC9B, TTI1, TTLL6, TTYH2, TUBB3, TUBB4A, TUBB6, TUBD1, TUBG1, TUBG2, TUFT1, TXN2, TYK2, TYMP, TYROBP, U2AF1L4, UBA2, UBALD1, UBALD2, UBAP1L, UBE2C, UBE2D2, UBE2M, UBE2O, UBE2Z, UBE4B, UBFD1, UBIAD1, UBL7, UBN1, UBOX5, UBTF, UBXN6, UBXN7, UCKL1, UCP2, UCP3, UHRF1, ULK3, UNC13D, UNC45B, UNK, UPB1, UPK1A, UQCC1, UQCR11, UROD, USF2, USH1G, USP22, USP3, USP36, UTP6, UTS2, UTS2R, VAC14, VAMP3, VASN, VASP, VAT1, VAV1, VCF1, VEZF1, VMAC, VMP1, VPREB3, VPS16, VPS25, VPS45, VPS72, VPS9D1, VSIG10L, VSTM2L, VWA3A, WBP2, WDR18, WDR24, WDR31, WDR45B, WDR55, WDR62, WDR83, WDR83OS, WDR88, WDR90, WFDC3, WFIKKN1, WFIKKN2, WIPF2, WIZ, WNK1, WNK4, WNT3, WNT8A, WNT9B, WSB1, WTIP, XAB2, XBP1, XRCC1, XYLT2, YBX1, YIF1B, YIPF2, YJU2, YJU2B, YPEL1, YPEL2, YTHDF1, ZACN, ZBED4, ZBTB32, ZBTB45, ZBTB46, ZBTB48, ZBTB7A, ZC3H12A, ZC3H4, ZCCHC3, ZDHHC19, ZFP36, ZFR2, ZG16B, ZGLP1, ZGPAT, ZKSCAN2, ZKSCAN3, ZKSCAN8, ZMAT2, ZMYND8, ZNF132, ZNF165, ZNF174, ZNF175, ZNF200, ZNF205, ZNF207, ZNF213, ZNF263, ZNF264, ZNF276, ZNF296, ZNF324, ZNF324B, ZNF333, ZNF334, ZNF335, ZNF341, ZNF343, ZNF358, ZNF385C, ZNF414, ZNF428, ZNF446, ZNF460, ZNF490, ZNF497, ZNF500, ZNF512B, ZNF526, ZNF541, ZNF546, ZNF554, ZNF555, ZNF556, ZNF57, ZNF574, ZNF575, ZNF576, ZNF584, ZNF589, ZNF609, ZNF652, ZNF653, ZNF687, ZNF691, ZNF70, ZNF750, ZNF75A, ZNF77, ZNF780A, ZNF780B, ZNF791, ZNF8, ZNF805, ZNF830, ZNF837, ZNHIT3, ZNRF3, ZNRF4, ZPBP2, ZSCAN10, ZSCAN12, ZSCAN16, ZSCAN22, ZSCAN31, ZSCAN32, ZSCAN9, ZSWIM1, ZSWIM3, ZSWIM4, ZSWIM5, ZWILCH

Column: 41598_2019_54514_MOESM2_ESM.xlsx-cluster1-assos_with_disease
Caption: Dataset 2
Genes (1321): AAGAB, AANAT, AATF, ABCA7, ABCC1, ABCC3, ABCC6, ACACA, ACBD4, ACLY, ACOT7, ACOX1, ACP5, ACSBG2, ACSF2, ACSS2, ACTG1, ACTN4, ACTR5, ACVR1B, ACVRL1, ADAM11, ADAMTSL5, ADAP2, ADAT1, ADCY9, ADGRE1, ADGRE2, ADGRE3, ADGRE5, ADGRG1, ADGRG5, ADGRL1, ADORA2A, ADPGK, AFG3L2, AGO1, AGO3, AGPAT3, AHCY, AIFM3, AIRE, AKAP1, AKT2, ALAD, AMH, ANGPT4, ANGPTL4, ANGPTL6, ANKRD11, ANKRD40, ANKRD40CL, ANKRD54, ANXA9, AP3D1, APBA3, APBB3, APC2, APH1A, APH1B, APOC1, APOC2, APOC4, APOE, APPBP2, AQP8, ARAP1, ARAP3, ARFRP1, ARHGAP17, ARHGAP33, ARHGAP35, ARHGDIG, ARHGEF1, ARHGEF17, ARHGEF19, ARID3A, ARID3B, ARNT, ARSA, ARTN, ARVCF, ASAP3, ASB16, ASF1B, ASIP, ASPSCR1, ATAD5, ATCAY, ATG16L2, ATP1A3, ATP5PD, ATP6V0A1, ATP8B3, ATRIP, AURKC, AVP, AXIN1, AXL, AZU1, B4GALNT2, B4GALNT3, B9D2, BAIAP2, BANP, BBC3, BBS4, BCAS3, BCKDHA, BCL2, BCL3, BCR, BECN1, BHLHE23, BICRA, BIRC5, BLMH, BLOC1S3, BMERB1, BNIPL, BOLA1, BPI, BPIFA1, BPIFA3, BRCA1, BRD1, BRD8, BRME1, BRWD1, BSPRY, BTBD2, C11orf24, C17orf67, C17orf78, C19orf25, C19orf38, C1QL1, C1QTNF1, C1QTNF6, C1orf54, C2CD3, C3, C5AR1, C9orf43, CA12, CA14, CA5A, CA6, CACNA1A, CACNA1G, CACTIN, CALCOCO2, CALM3, CALR, CAMTA1, CANT1, CAPS, CARD10, CARD14, CARM1, CASP14, CASZ1, CATSPERD, CAVIN1, CBX2, CBX4, CBX8, CC2D1A, CCDC33, CCDC40, CCDC51, CCDC61, CCDC8, CCDC97, CCL17, CCL22, CCL25, CCR7, CD14, CD209, CD22, CD244, CD300A, CD300LB, CD300LF, CD320, CD33, CD40, CD70, CD79A, CD79B, CDC20, CDC25C, CDC27, CDC34, CDC6, CDH22, CDIP1, CDK10, CDK12, CDK5R1, CDK5RAP1, CDKN2D, CDR2, CEACAM1, CEACAM16, CEACAM3, CEACAM6, CEBPA, CELF3, CELF5, CELF6, CEP250, CERS2, CERS4, CETP, CFAP57, CFD, CGN, CHAF1A, CHCHD10, CHD5, CHEK2, CHKA, CHKB, CHP2, CHRNA4, CIAO2A, CIAO3, CIC, CILP, CIMAP1B, CIROZ, CITED4, CKM, CLASRP, CLDN6, CLDN9, CLEC4G, CLEC4M, CLN3, CLPB, CLPP, CLPTM1, CLPX, CLSPN, CLTC, CMIP, CNN1, CNP, CNTNAP1, COASY, COG1, COIL, COL1A1, COL7A1, COL9A3, COQ9, CORO7, CORT, COX5A, COX6B1, CPLX3, CPNE7, CPSF4L, CPT1B, CREB3L3, CREBBP, CRHR1, CRKL, CRLF3, CRX, CSF3, CSF3R, CSK, CSNK1D, CSNK1E, CSNK1G2, CSNK2A1, CSTB, CTIF, CTNNA1, CTNNB1, CTNNBL1, CTSS, CUEDC1, CX3CL1, CXXC5, CYBC1, CYP11A1, CYP1A1, CYP1A2, CYP2S1, CYP4F2, CYTH4, DAPK3, DAZAP1, DBNDD1, DCAF7, DCAKD, DCTN5, DDRGK1, DDX52, DEFB129, DENND4A, DERL3, DFFA, DGCR8, DGKE, DHRS11, DHX35, DHX58, DIAPH1, DIDO1, DIS3L, DLGAP1, DLGAP4, DLL3, DLX3, DLX4, DMAC2, DMPK, DMWD, DNAAF9, DNAH17, DNAI2, DNALI1, DNASE1, DNASE2, DND1, DNM2, DNMT1, DNMT3L, DNTTIP1, DOC2B, DOCK6, DOT1L, DPF1, DPH2, DPP9, DRC4, DRG1, DTD1, DUSP14, DUSP18, DYRK1A, E2F1, E2F2, EARS2, EBF4, ECE1, ECH1, ECM1, ECSCR, ECSIT, EDEM2, EEF2, EEF2K, EFTUD2, EGR1, EIF2B3, EIF3L, EIF4ENIF1, EIF6, ELANE, ELAVL1, ELMO2, ELOA, ELOF1, EME1, ENO1, ENSA, EPB41L1, EPHX3, EPOR, ERBB2, ERCC1, ERCC2, ERI3, ERN1, ERN2, ESPN, ETF1, ETFB, ETHE1, EVI5L, EXOC3L2, EXOSC5, EYA2, EZH1, FAM174C, FAM187B, FAM234A, FANCA, FANCI, FASN, FBL, FBN3, FBXL20, FBXL22, FBXO17, FBXO27, FCER2, FCGBP, FCHSD1, FCHSD2, FDX2, FDXR, FEM1A, FFAR1, FKBP1A, FKRP, FN3K, FN3KRP, FNDC8, FOLR1, FOLR2, FOLR3, FOSB, FOXA3, FOXJ1, FSCN2, FUCA1, FUT6, FXYD5, FXYD7, FZD2, FZR1, G6PC1, GAA, GABARAPL2, GABPB2, GABRD, GADD45B, GALE, GALK1, GALR2, GALR3, GAMT, GAPDHS, GARRE1, GART, GATD3, GCAT, GCDH, GCK, GDF5, GFAP, GFRA3, GGT7, GHRH, GIP, GIPC1, GIPC3, GIPR, GJC1, GLYR1, GNA11, GNA13, GNA15, GNB1, GNG7, GNG8, GNRH2, GOLM2, GOLPH3L, GOSR2, GPATCH1, GPATCH8, GPI, GPR108, GPX4, GRB2, GRB7, GRIK5, GRIN2C, GRIN3B, GRN, GSDMA, GSDMB, GSK3A, GSS, GTF2F1, H1-0, H1-5, H2BC13, H2BC15, H6PD, HAMP, HAP1, HARS2, HBA1, HBA2, HBEGF, HCFC1R1, HCN2, HCRT, HDAC3, HDAC5, HERC1, HERPUD1, HEXA, HEXIM1, HEXIM2, HGS, HIPK4, HMGCL, HMOX1, HMOX2, HNF1B, HNRNPUL1, HOXB1, HOXB13, HOXB2, HOXB5, HOXB6, HOXB7, HOXB9, HPN, HROB, HSCB, HSD17B1, HSF2BP, HTR6, ICAM1, ICAM2, ICAM3, ICAM5, ICMT, ICOSLG, ID3, IFI35, IFNAR1, IFNAR2, IFNL1, IFNL2, IFNL3, IGDCC3, IGF2BP1, IGFBP4, IGIP, IK, IKZF3, IL10RB, IL16, IL18BP, IL21R, IL27, IL27RA, IL2RB, IL32, IL4R, ILF3, INPPL1, INSR, IPO13, IQSEC3, IRF2, IRGQ, ITCH, ITGA2B, ITGA3, ITGB3, ITGB4, ITPA, ITPKC, JPH3, JSRP1, JUNB, JUP, KANSL1, KARS1, KAT2A, KAT7, KCNH4, KCNJ12, KCNK6, KCNN4, KCNQ2, KCNQ4, KCTD2, KDM1A, KDM3B, KDM4A, KDM4B, KDM8, KDSR, KEAP1, KIAA1755, KIF19, KIF1B, KIF2C, KISS1R, KLC3, KLF1, KLF16, KLHDC4, KLHL10, KLHL21, KLHL22, KLHL3, KPNB1, KREMEN1, KRI1, KRT14, KRT19, KRT35, KRT38, KRTAP17-1, KSR1, LAMA3, LAPTM5, LASP1, LBP, LDLR, LGALS1, LGALS2, LGALS3BP, LGALS4, LGI4, LIG3, LIME1, LIPE, LLGL2, LMAN1L, LMF1, LMNB2, LMTK1, LONP1, LPO, LRP5, LRRTM2, LTBP4, LUC7L, LUC7L3, LUZP1, LY9, LYPD4, LZIC, LZTFL1, MADCAM1, MAFG, MAG, MAN2B1, MAP2K1, MAP2K2, MAP2K3, MAP3K14, MAP3K3, MAPK1, MAPT, MARK4, MASP2, MATN1, MATR3, MC1R, MCL1, MCM5, MCOLN1, MEAF6, MED1, MED15, MEFV, MEGF11, MEOX1, MFNG, MFSD11, MGRN1, MIA, MIDN, MIEN1, MINDY1, MIOX, MKNK2, MLLT1, MLX, MMEL1, MMP11, MMP24, MMP25, MMP9, MOB3A, MON1A, MPG, MPI, MPL, MPO, MRM1, MROH8, MRPL10, MRPL12, MRPL27, MRPL28, MRPL4, MRPL48, MRPL54, MRPL9, MRPS12, MRPS15, MRPS21, MRPS23, MRPS26, MRPS7, MSL1, MSLN, MTCL2, MTFMT, MTFP1, MTMR11, MTOR, MYCBPAP, MYDGF, MYH11, MYH7B, MYH9, MYL4, MYO1D, MYO1F, MYOT, MYT1, NADK, NAGS, NANOS3, NARF, NATD1, NBR1, NCAPH2, NCF4, NCOA3, NCOA5, NCOA6, NDC80, NDE1, NDUFA2, NDUFA7, NDUFA9, NDUFAB1, NDUFB7, NDUFS7, NDUFS8, NEURL2, NEUROD2, NF1, NFE2L1, NFIC, NFKBIB, NFS1, NFYC, NGFR, NHERF1, NINJ2, NKIRAS2, NLRC5, NME4, NMNAT1, NMT1, NOL12, NOTCH3, NOVA2, NPHP4, NPHS1, NPLOC4, NR1D1, NR4A1, NRG2, NRSN2, NRTN, NSF, NSRP1, NT5C, NTN1, NTSR1, NUMA1, NUMBL, NUP85, NUPR1, OAS2, OAS3, OAZ1, OAZ3, OMG, OPRL1, OR10H5, OR2C1, ORMDL3, OSBP2, OSBPL7, OSCP1, OXT, P2RX6, P2RY11, P2RY2, P2RY6, P4HB, PALB2, PANK4, PAQR4, PARK7, PARVB, PATZ1, PCDHA1, PCDHA3, PCDHB11, PCDHB2, PCDHB3, PCDHGA1, PCDHGA2, PCDHGA3, PCDHGC3, PCGF2, PCIF1, PCSK4, PCYT1A, PDE2A, PDE4A, PDIA2, PDK2, PDYN, PEAK3, PECAM1, PER3, PEX10, PEX14, PFKL, PGAP3, PGD, PGLYRP1, PGLYRP2, PGS1, PHB1, PHF20, PHOSPHO1, PHOX2A, PHYH, PI4KA, PI4KB, PICK1, PIGQ, PIGU, PIK3CD, PIP4K2B, PIP5K1C, PKM, PKMYT1, PKN1, PLA2G6, PLAUR, PLCD3, PLCG2, PLD3, PLEKHB1, PLEKHG2, PLEKHG5, PLEKHO2, PLIN3, PLIN4, PLK1, PLK3, PLLP, PLTP, PLXDC1, PNMT, PNPLA6, PNPO, POGZ, POLD2, POLG, POLM, POLR1G, POLR2C, POLR2E, POLR2F, POLRMT, POU2F2, PPCDC, PPIB, PPIL2, PPL, PPM1D, PPME1, PPP1R13L, PPP1R16B, PPP1R1B, PPP1R37, PPP1R9B, PPY, PRAM1, PRDM7, PRDX2, PRELID3A, PRKACA, PRKCB, PRKCSH, PRKCZ, PRKD2, PROB1, PROCR, PRODH2, PRPF3, PRTN3, PRX, PSENEN, PSMB2, PSMB4, PSMC3IP, PSMD3, PSMF1, PSPN, PTBP1, PTCH2, PTGER1, PTK6, PTPN2, PTPRA, PTPRF, PTPRS, PTRH2, PURA, PVALB, PYY, QPCTL, QTGAL, RAB11A, RAB11B, RAB11FIP4, RAB36, RAB37, RAB3D, RAB40C, RAB4B, RAB5IF, RAB6A, RABAC1, RAD21L1, RAD23A, RAD51C, RAD51D, RAD52, RALY, RAMP2, RARA, RASAL1, RASGRP4, RAVER1, RBFOX3, RBL1, RCAN3, REEP6, RELB, RERE, RETN, RFFL, RFX2, RFX5, RGL3, RGS11, RGS19, RGS9, RHBDF1, RHBDF2, RHBDL1, RHOT1, RHOT2, RHPN2, RIMS3, RINL, RLBP1, RLN3, RNASEH2A, RNF121, RNF135, RNF157, RNF207, RNF213, RNF215, RNF220, RNF43, ROMO1, RORC, RPL11, RPN2, RPRD1B, RPRD2, RPS16, RPS19, RPS6KB1, RPTOR, RRP1, RRP1B, RSAD1, RSPH6A, RTBDN, RTEL1, RTN2, RYR1, S1PR2, S1PR5, SAE1, SAMD4B, SAP30BP, SARS2, SBF1, SBNO2, SCAMP2, SCAMP4, SCAND1, SCN1B, SCN4A, SCNN1B, SCNN1G, SCO2, SDCBP2, SEC14L1, SEC14L2, SEC14L3, SEC23B, SECTM1, SELENBP1, SEMA4D, SEMA6C, SEPHS1, SERTAD1, SETDB1, SF3A1, SF3A2, SF3B4, SGF29, SGSH, SGTA, SIGLEC6, SIK1, SIPA1L3, SIRPA, SIRPB2, SIRPG, SIX5, SKAP1, SKI, SLAMF7, SLC12A3, SLC12A5, SLC13A3, SLC16A3, SLC16A8, SLC17A9, SLC1A5, SLC1A6, SLC23A1, SLC25A10, SLC25A19, SLC25A2, SLC25A23, SLC25A33, SLC25A39, SLC26A11, SLC27A5, SLC2A1, SLC2A11, SLC2A4RG, SLC2A5, SLC32A1, SLC35B1, SLC35H1, SLC38A10, SLC39A11, SLC39A3, SLC4A11, SLC52A3, SLC5A11, SLC6A12, SLC6A13, SLC6A4, SLC6A9, SLC7A10, SLC7A5, SLC8A2, SLCO4A1, SMAD3, SMAD6, SMAD7, SMARCA4, SMARCB1, SMARCE1, SMCHD1, SNAP29, SNAPC5, SNF8, SNPH, SNRPB, SNTA1, SNX27, SOCS3, SOST, SOX10, SOX18, SOX8, SP2, SP6, SPAG9, SPATA24, SPC24, SPG7, SPIRE1, SPOP, SPPL2C, SPRED3, SPSB1, SPTBN4, SRA1, SRC, SRCIN1, SRL, SRSF1, SRXN1, SSTR2, SSTR3, SSTR5, ST3GAL3, ST6GALNAC1, ST6GALNAC2, STAC2, STAP2, STARD10, STARD3, STAT3, STAT5A, STAT5B, STH, STING1, STK11, STK35, STK40, STRA6, STRADA, STRN4, STX18, STX8, SULT2A1, SV2A, SYCE2, SYCN, SYMPK, SYNE3, TACO1, TADA2A, TAF7, TANGO2, TARDBP, TAS1R1, TBC1D16, TBC1D20, TBCD, TBX21, TBXA2R, TCAP, TCEA2, TCEA3, TCF25, TCIRG1, TCN2, TDRKH, TEFM, TEKTL1, TERF2IP, TFAP4, TFIP11, TFRC, TGFB1, TGM2, TGM3, TGM6, THAP3, THEM4, THEM5, THOC6, THRA, TICAM1, TIE1, TIMM44, TIMP2, TINCR, TIPIN, TJP3, TK1, TK2, TLE2, TMC2, TMC6, TMCO4, TMCO6, TMEM101, TMEM11, TMEM132E, TMEM235, TMEM74B, TMEM91, TMEM92, TMPRSS6, TMPRSS9, TNFRSF12A, TNFRSF14, TNFRSF25, TNFRSF6B, TNFRSF9, TNFSF14, TNFSF9, TNNC2, TNPO2, TNS4, TOB1, TOM1, TOMM40, TPST2, TRAP1, TRAPPC10, TRAPPC6A, TRIB3, TRIM25, TRIM47, TRIM65, TRIO, TRIOBP, TRPC4AP, TRPM2, TTC34, TTI1, TTLL6, TTYH2, TUBB4A, TUBD1, TUBG1, TUBG2, TUFT1, TXN2, TYK2, TYMP, TYROBP, UBE2C, UBE2D2, UBE2Z, UBE4B, UBIAD1, UBN1, UCP2, UCP3, UHRF1, ULK3, UNC13D, UNC45B, UPB1, UPK1A, UQCC1, UQCR11, UROD, USF2, USH1G, USP22, USP3, USP36, UTP6, UTS2, UTS2R, VAC14, VAMP3, VAV1, VPS25, VPS72, VWA3A, WDR31, WDR45B, WDR55, WDR88, WNK1, WNK4, WNT3, WNT8A, WNT9B, WSB1, WTIP, XAB2, XBP1, XRCC1, XYLT2, YPEL1, YPEL2, ZBED4, ZBTB46, ZC3H4, ZCCHC3, ZDHHC19, ZFP36, ZFR2, ZGPAT, ZKSCAN3, ZMYND8, ZNF132, ZNF175, ZNF264, ZNF333, ZNF334, ZNF335, ZNF341, ZNF343, ZNF490, ZNF512B, ZNF555, ZNF57, ZNF575, ZNF652, ZNF75A, ZNF780B, ZNF791, ZNF805, ZNF830, ZNRF3, ZPBP2, ZSCAN31, ZSCAN32, ZSCAN9, ZSWIM5, ZWILCH
